Paper: PMC8636058
Gene lists read by software from the paper's tables and supplementary files (Rummagene). Names were converted to human gene symbols, whatever the organism studied; row order is not kept.

Column: DataSheet1.xlsx-intractome-Name
Caption: Click here for additional data file
Genes (10): TNF, KNG1, KLKB1, IRF6, IL1B, LGALS3, IL6, MT-CO2, BDKRB2, F2RL1
